Paper: PMC5992156
Source: Rummagene, which extracts columns of genes from supplementary tables. Genes are given as human symbols even where the study used another organism, and not in the table's order.

Column: 41598_2018_Article_27027.nxml--Upstream_Regulator
Caption: III (IFNL1) IFNs, as well as endosomal PRRs that recognize viral RNA, such as TLR**3**  Top 30 upstream regulators with predicted activity at 72 hpi by significance (Fisher’s exact test right-tailed)IFNA2IFNL1Interferon alphaIRF7PRLMAPK1IFNGCNOT7STAT1EIF2AK2NKX2-3IRF1IRF3IRF5TRIM24IFN BetaIfnarIL1RNIfnIFNB1IFNA1/IFNA13MAVSTLR7STAT2TGM2TLR3IFNAR1ACKR2TLR9TNF
Genes (25): TLR9, IRF5, MAVS, TGM2, IRF7, IRF1, EIF2AK2, TLR7, TRIM24, IFNAR1, TLR3, IL1RN, TNF, IFNB1, IFNG, CNOT7, STAT1, IRF3, PRL, MAPK1, NKX2-3, IFNA2, ACKR2, IFNL1, STAT2

Column: 41598_2018_27027_MOESM1_ESM.docx-0-Gene_Symbol
Caption: of 647 non-redundant differentially expressed genes (DEGs) across observations (p < 0.05; Supplementary Tables **S1**)  Dataset 1
Genes (244): TRIM59, H1-3, H2AC20, ARHGAP11A, H4C13, PAQR4, LIF, COL22A1, HMGN2, THRA, KANK2, MOCS3, MCM2, ANLN, NSD2, H3C3, TCF19, TRERF1, CHAF1A, H1-4, SLC29A2, PLOD2, PTGS2, H2AC17, MAP3K4, MLX, ITPRIP, WNT2B, FGF2, NUSAP1, LIG1, LCORL, DEK, H2AC14, ARL4C, NDE1, H2AC15, ZNF469, SPHK1, TNS4, LMNB2, PRC1, SLC25A35, GPR39, KPNA2, BUB1B, H2BC15, HIP1R, FEM1B, OPA3, LCTL, FAAP100, MKI67, IQGAP3, SLC66A2, ST7L, H3C15, GYS1, SDC1, TUBB2A, HJURP, ANKRD55, TPX2, PARP1, CALD1, DPYSL4, SMOX, MMEL1, NTN3, ADCY3, ZWINT, CD27, H2BC26, SPAG4, SIRPA, COL13A1, ATG7, TACC3, KIF11, CHRNE, ESRRA, MTHFD1, SMC4, AEBP1, ANKLE2, HES4, MYO7B, ACTA2, MMP1, INHBA, CSRP1, POLG, H3C1, CSNK1D, TNS2, LIMD2, H2BC14, H1-2, STMN1, FOSB, H1-5, CLSPN, SLFNL1, TMPO, H2AC16, KHNYN, H2AX, H3C10, CDC42EP4, STEAP3, DNMT1, CD2AP, ANXA9, KIFC1, SPC24, VSIG2, CIT, COL4A1, UBE2C, EHD1, SLIT2, WDR6, H2AC8, TRHDE, H2AC12, IL11, LMCD1, TOP2A, ZNF503, FLG, LYPD1, IL6, SH2D4A, ZNF276, H3C8, VEGFA, APOL3, PKMYT1, KDM6B, AKAP12, LIMCH1, H2AC11, FAM167A, HIRIP3, H2AC13, CKAP2L, BMP2, H2BC11, PLAU, IL33, E2F1, ICAM1, NCAPD3, INCENP, H4C4, FUT8, FAM151A, RFXANK, TSHZ1, IPPK, VGLL3, CENPF, SZT2, UHRF1, MEA1, MMP19, BNIP3L, FOXM1, H2BC5, H3C11, H3C2, CBARP, MCM5, PREX1, FGFR1, CCL2, H2BC21, UACA, MEDAG, TAS1R3, H2BC13, TNFAIP3, KIF4A, TM4SF1, ANKZF1, PAQR5, PCNA, F3, L3HYPDH, MCM7, ENOSF1, HMGA1, CEMP1, PER2, H4C16, NPPB, FTCD, CLCC1, KCNK6, EGR1, H2BC18, SCMH1, FAN1, MRPL57, KIF18B, NASP, NCAPD2, H1-1, HNRNPA2B1, SSBP4, SLC7A5, H2BC17, PCSK7, MYO10, LSMEM2, HSPB7, TIAM2, EPPK1, HMGB2, CCNA2, CRISPLD2, H3C14, MCM4, H3C4, PTMA, H3C13, KCNC4, GTSE1, MATCAP2, NRP1, GPRC5A, CNN1, HEG1, PTGIS, GPSM2, PLK1, ZFC3H1, NES, H2BC12, H3C12, CDC20, SCYL3, SOX12, MYBL2

Column: 41598_2018_27027_MOESM1_ESM.docx-1-Gene_Symbol
Caption: of 647 non-redundant differentially expressed genes (DEGs) across observations (p < 0.05; Supplementary Tables **S1**)  Dataset 1
Genes (78): PARP10, IFIT3, SECTM1, IFIT5, TRIM25, CMPK2, CCL2, NLGN2, IFI35, LY6E, IRF7, PML, SUN2, OASL, CYREN, STAT1, IFIT1, DHX58, TUBA1C, CDSN, C1R, TRIM14, PLSCR1, MX1, STAT2, ANGPTL6, OAS1, IFI44L, TRIM22, HERC6, SLC67A1, ADAR, TRANK1, PARP9, TAP1, BST2, IFITM1, GBP1, H1-5, ATF3, ACO1, AGRN, IFITM3, ISG15, GSDMD, BATF2, LGALS3BP, TYMP, IFI6, GPX3, SCD, PARP14, MX2, RNF213, IFIH1, TLDC2, ADAMTSL4, OAS2, UBE2L6, OAS3, EPSTI1, SP110, OGFR, DTX3L, UBA7, TMEM132A, USP18, SAMHD1, H3C2, IFI27, APOL1, SPAG4, FNDC11, SHFL, IRF1, PLEKHA4, ZNFX1, H2BC5

Column: 41598_2018_27027_MOESM1_ESM.docx-2-Gene_Symbol
Caption: of 647 non-redundant differentially expressed genes (DEGs) across observations (p < 0.05; Supplementary Tables **S1**)  Dataset 1
Genes (447): KPNA2, GPR39, OASL, CSE1L, LOXL4, HLA-E, STC1, DNAH10, H1-10, H2BC5, H2AC6, DOC2A, TEKTIP1, SPNS2, NFKBIE, SECTM1, IL4I1, ID3, DNAJC9, MYOF, GMPR, H4C3, PLS3, OPA3, ANGPTL6, PAQR4, LASP1, OAS2, MCM5, B2M, PHPT1, EIF3L, UBE2S, SLC6A6, DYNLT4, CADM4, TUBB2B, SSR3, INCENP, GSDMD, VWA1, CUL9, ACAP1, LNP1, TUBB, IRF9, TACC3, TUBB4A, KLF9, BATF2, ADM, HLA-A, WTAP, TPX2, LMTK1, CXCL8, H3C12, EPSTI1, PKMYT1, RASD1, KLHL17, OSCAR, C1R, CFAP410, FAM219A, INSIG1, HLA-C, AP1G2, CCL2, CRELD1, CHKA, DHRS3, SDC1, PLEKHG4, H2AC8, PODXL, ZNF862, KLF4, TIMM50, TMEM102, BTG1, DRAP1, IFITM2, TUBA1B, MRPL43, STAT1, CXCL1, NANS, SCD, FLNC, SYT15, ICAM5, APC2, RBP5, OSGIN2, TNFRSF6B, TNFRSF10B, UBE2L6, CPT1A, SLC68A1, H2AC11, ELMO3, CSF1, ENDOG, USP18, ARID5A, APOL1, HNRNPR, PARP9, PCSK7, BBC3, IFI44L, DYRK1B, ZNFX1, KDM4B, OGFR, UBA7, OAS1, MRNIP, LMNA, RRS1, ADAR, FCHSD1, ARHGAP11A, SAMHD1, FHIP2B, NTN3, PID1, SOD2, ST3GAL1, IFI27, CD27, H1-2, NAGS, ADGRA3, EMC9, HLA-G, MRPL57, ZNF219, SLC22A23, ADAM19, ACTB, H2BC12, EIF4E2, SLC39A14, RRAD, URB1, ANXA2, MRAP, POLM, SCARB2, CXCL2, PGD, UBE2C, SLC27A1, GNL2, FUS, MAMDC4, TUBB4B, FBXL17, CCDC152, CRACR2B, LRRC14, EGR1, KANK2, RRP12, COL7A1, TNFAIP2, CSF3, MATCAP2, CHAD, CFH, PSME1, PKD1L1, PHF21A, SEMA5A, SAMD14, HLA-F, CIMAP1B, ARRDC1, POFUT4, H3C4, ZNF185, EIF2AK1, EME1, C1RL, CDC42EP3, GRWD1, IFIT3, LGALS3BP, ZFPM1, NFKB1, POLG, TUBB2A, PML, CEBPD, OBSCN, ITGB7, FNDC11, SOX12, RNF24, TUBA1A, CXCL3, USP6NL, LSMEM2, CIMIP2A, AMT, SP110, NRM, FTH1, LRRC59, MYH7B, ALYREF, AGRN, ATF3, LRTOMT, ATP10A, C3, CACFD1, STAT2, RFXANK, ISG20, TCF19, JUND, UCP3, AHNAK, TRIM25, PIK3IP1, TMEM158, NFE2L3, ABCC1, ADCY3, SZT2, MYO15B, VIM, ALDH6A1, CLSTN3, H2AC14, FAM151A, MASP1, PSMB10, POLE, DIPK2A, TAP1, DNMT1, CFB, H3C8, ARHGEF39, SMTNL1, HES4, PGAM2, KIF18B, OAS3, NFKBIZ, ANGPTL2, ANLN, SUN2, CETP, CEBPB, BHLHE41, TNIP1, HIP1R, MX1, GPX3, ISG15, TBC1D22B, H1-4, KIFC1, PLEKHA4, OXCT1, MMP2, TYMP, C1QTNF1, MDK, DHX58, EIF3CL, HERC6, NICN1, FAT1, BCAN, IFITM3, TMEM120B, TUBB3, TSSK3, FAAP100, CMC2, C1S, IFI16, PSORS1C2, UHRF1, H3C2, ATAD3B, SAMD11, NF2, TMEM132A, H3C15, H2AX, KIF23, KAT2A, H3C11, DDIT4, UACA, TRIM14, EBNA1BP2, TNC, IFITM1, CD37, GDF15, AHR, RBM3, VEGFA, SHFL, TLDC2, H2AC12, DTX3L, ZSWIM5, CDSN, TEAD4, PTN, IFI35, PNRC1, GNAT2, JUNB, SYTL4, CD68, IFI6, SAPCD2, CNN2, NAMPT, CARD14, NFKBIA, DNASE1, GTSE1, MKI67, ZC3H12A, CYREN, CERK, PARP1, H1-1, IL6, H3C13, IL23A, MX2, CMPK2, FADS1, IRF1, ENO2, PARP14, TAF9B, TBC1D17, HLA-B, RRP9, WDR73, GPSM2, LAMB1, LY6E, MC1R, SARM1, ADAMTS13, MAML3, HSPA8, PSD, MBNL1, SLC67A1, ANKZF1, SERBP1, RUSC1, XYLT1, LIPG, LTB, BST2, PDGFRB, TUBA1C, GPT, TRIM22, IRF7, TNFAIP3, BDKRB2, CBX5, CCDC88B, RNF213, PLK1, H4C13, AKR1B1, SEC14L2, PRICKLE3, IFIT5, TMEM80, SAMD9L, MTERF4, ACO1, H2BC15, FADS2, H2AC13, ACTG1, APOL6, PSME2, STAB1, SH2D3A, CYCS, MZF1, ASB7, EVA1B, H4C4, PLSCR1, AMIGO3, CKAP2L, H2BC14, RPL7A, CSPG4, OPN1SW, ADAMTSL4, PAQR5, IFIH1, ESM1, ATP5PB, GP1BA, TRANK1, RSAD2, NLGN2, MCM4, SPAG4, IFIT1, KPNB1, CA9, H1-5, CHAF1A, HSP90AA1, PDK1, CD82, MSC, TUBB6, SRM, PRRT2, OXTR, LMNB2, ACTR2, H1-0, PARP12, PARP10, LDHB, IL7, ID1, POSTN, MXD3, ZNF205, CS

Column: 41598_2018_27027_MOESM1_ESM.docx-3-Gene_Symbol
Caption: of 647 non-redundant differentially expressed genes (DEGs) across observations (p < 0.05; Supplementary Tables **S1**)  Dataset 1
Genes (9): RIGI, IFIT1, TNF, IFIH1, IFNB1, GAPDH, IL6, DHX58, TLR3
